Paper: PMC12697773
Gene lists read by software from the paper's tables and supplementary files (Rummagene). Names were converted to human gene symbols, whatever the organism studied; row order is not kept.

Column: ADVS-12-e07759-s001.docx-1-IDENTIFIER
Genes (7): MT-CO2 TOMM20 UQCRC2 SDHB ATP5PB NDUFB8 GAPDH
